Paper: PMC9066831
Source: Rummagene, which extracts columns of genes from supplementary tables. Genes are given as human symbols even where the study used another organism, and not in the table's order.

Column: 12906_2022_Article_3611.nxml--Gene_symbol
Caption: the STRING database, and results with a combined score of ≥0.4 were selected (Fig. **3**)  Intersection target prediction between active components and diseaseABL1ACEACVRL1AKT1APEX1APPATRAVPR2CYP17A1CYP19A1ELANEESR1F2FGFR1FLT3FLT4HSP90AA1HTR2AIDH1INSRJUNMAPK8MAPTMETMMP2MPONOS2NQO1PDGFRAPDGFRBPIK3CAPIK3CDPIK3R1PTGS2RETSLC22A12SLC6A4STSTERTTGFB1TTRTYRXDH
Genes (43): PIK3R1 INSR NOS2 SLC6A4 NQO1 MET IDH1 ELANE F2 TGFB1 MAPT MAPK8 ESR1 APEX1 SLC22A12 HTR2A TYR APP PIK3CA AVPR2 ACVRL1 CYP17A1 TERT FLT3 ACE PDGFRA AKT1 PTGS2 MPO MMP2 ATR TTR PIK3CD STS JUN FGFR1 HSP90AA1 XDH FLT4 ABL1 CYP19A1 RET PDGFRB
